Paper: PMC4589651
Gene lists read by software from the paper's tables and supplementary files (Rummagene). Names were converted to human gene symbols, whatever the organism studied; row order is not kept.

Column: fphar-06-00203.nxml--Protein_family
Caption: action potential as well as to pacemaker activity in nodal cells (Shaw and Colecraft, 20**1**)  Cardiac phenotype for cAMP synthesis, hydrolysis and transporter proteins adapted from Guellich et al. (2014)AC1AC5 KnockoutAC5 TransgenicAC6 Knockout AC6 TransgenicCardiomyocyte specific AC8 TransgenicADCY10 knockoutPDE1APDE1BPDE1CPDE2APDE3APDE4APDE4BPDE4DPDE7APDE8AMRP4 Knockout mice
Genes (7): ABCC4, ABCC5, ADCY5, ADCY6, ADCY8, PDE4A, PDE7A

Column: fphar-06-00203.nxml--Protein
Genes (11): ADCY1, PDE1A, PDE1B, PDE1C, PDE2A, PDE3A, PDE4A, PDE4B, PDE4D, PDE7A, PDE8A
